Paper: PMC5785502 (part 1 of 2)
Source: Rummagene, which extracts columns of genes from supplementary tables. Genes are given as human symbols even where the study used another organism, and not in the table's order.

Column: 41598_2018_19855_MOESM2_ESM.xlsx-Protein-Gene_names
Caption: Supplementary Dataset 1
Genes (600): ABHD14B, ABI3BP, ABRACL, ACO1, ACOT7, ACTB, ACTN1, ACTN4, ACTR2, ACTR3, ADAM10, ADAM15, ADAM9, ADAMTS1, ADAMTS12, ADAMTS7, ADAR, AEBP1, AGRN, AHCY, AHNAK, AHSA1, AKR1A1, AKR1B1, ALCAM, ALDOA, ANGPT1, ANGPTL4, ANPEP, ANXA1, ANXA5, ANXA6, AP1G1, AP2B1, APLP2, APOE, APP, ARCN1, ARHGAP1, ARHGDIA, ARL3, ARPC1A, ARPC1B, ARPC2, ARPC3, ARPC4, ARSA, ASAH1, ATP5F1A, ATP5F1B, ATP6AP1, ATP6AP2, ATRN, AXL, B2M, B4GALT1, B4GAT1, BANF1, BASP1, BGN, BMP1, BSG, BTD, C1QBP, C1R, C1S, C3, C7, CA12, CALD1, CALM1, CALR, CALU, CAND1, CANT1, CANX, CAP1, CAPN1, CAPN2, CAPNS1, CAPZA1, CAPZA2, CAPZB, CAST, CAVIN1, CBR1, CCDC80, CCN1, CCN2, CCT2, CCT3, CCT5, CCT6A, CCT7, CCT8, CD109, CD14, CD248, CD44, CD59, CD81, CDC37, CDH11, CDH2, CDH5, CDH6, CFB, CFH, CFL1, CFL2, CHID1, CHST14, CKAP4, CLEC11A, CLEC3B, CLIC1, CLIC4, CLN5, CLSTN1, CLSTN2, CLTC, CLU, CNBP, CNDP2, CNN3, COL12A1, COL14A1, COL18A1, COL1A1, COL1A2, COL3A1, COL4A1, COL4A2, COL5A1, COL5A2, COL6A1, COL6A2, COL6A3, COL8A1, COLGALT1, COPB2, CORO1B, CORO1C, COTL1, COX6B1, CPA4, CPPED1, CPQ, CRIM1, CRIP2, CRTAP, CSF1, CSRP1, CST3, CSTB, CTBS, CTHRC1, CTPS1, CTSA, CTSB, CTSC, CTSD, CTSF, CTSL, CTSV, CTSZ, CTTN, CXCL12, DAG1, DBI, DCBLD2, DCN, DCTN2, DKK3, DLD, DNASE2, DPP3, DPYSL2, DPYSL3, DSTN, ECM1, EDF1, EDIL3, EEF1D, EEF1G, EEF2, EFEMP1, EFEMP2, EFNB1, EHD1, EIF3A, EIF4B, EIF4G1, EIF6, ELOC, EMILIN1, EML2, ENO1, ERO1A, ETF1, EXT1, EXT2, EXTL2, EZR, FABP5, FAM3C, FASN, FAT1, FBLN1, FBLN2, FBLN5, FBN1, FKBP10, FKBP1A, FKBP3, FLNA, FLNB, FLNC, FMOD, FN1, FNDC1, FSCN1, FST, FSTL1, FSTL3, FUCA1, G6PD, GAA, GALNT10, GALNT2, GALNT5, GANAB, GAPDH, GAS6, GBA1, GBE1, GDF15, GDI2, GGH, GLA, GLB1, GM2A, GMFB, GNPTG, GNS, GOLM1, GPC1, GPI, GRN, GSN, GSR, GSTO1, GSTP1, H4C1, HAPLN1, HEBP2, HEXA, HEXB, HHIP, HMCN1, HMGA2, HNRNPA1, HNRNPA2B1, HNRNPK, HSP90AA1, HSP90AB1, HSP90B1, HSPA13, HSPA4, HSPA5, HSPA8, HSPA9, HSPB1, HSPD1, HSPE1, HSPG2, HTRA1, IDH1, IFI30, IGF2, IGFBP2, IGFBP3, IGFBP4, IGFBP6, IGFBP7, IMPA1, INHBA, IPO5, IPO7, IQGAP1, ISLR, ITGB1, ITGBL1, ITLN1, ITM2B, JAG1, JPT1, KCTD12, KIAA0319L, KPNB1, LAMA2, LAMA4, LAMA5, LAMB1, LAMB2, LAMC1, LAMP2, LASP1, LDHA, LDHB, LGALS1, LGALS3, LGALS3BP, LGMN, LIPA, LMAN2, LMNA, LOX, LOXL1, LOXL2, LOXL3, LRP1, LRRC59, LTA4H, LTBP1, LTBP2, LTBP3, LTBP4, LUM, MAN1B1, MAN2A1, MAN2B1, MAN2B2, MANBA, MAP1B, MAP4, MAPRE1, MARCKS, MDH1, MDH2, MEGF6, MFAP2, MFAP4, MFAP5, MFGE8, MGAT1, MGAT2, MIF, MINPP1, MMP14, MMP19, MMP2, MRC2, MSN, MYDGF, MYH9, MYL6, NAGA, NAGLU, NBL1, NECTIN2, NEDD8, NEGR1, NEO1, NES, NEU1, NID1, NID2, NME1, NME2, NOTCH3, NPC2, NPEPPS, NPM1, NRP1, NRP2, NTM, NUCB1, NUCB2, NUCLEOLIN, NUDC, NUTF2, OLFML3, OTUB1, P3H1, P4HB, PA2G4, PAM, PAPPA, PARK7, PCDH10, PCMT1, PCOLCE, PDCD6IP, PDGFC, PDGFRL, PDIA3, PDIA4, PDIA6, PDLIM1, PDLIM5, PEA15, PEBP1, PEPD, PFKP, PFN1, PFN2, PGAM1, PGD, PGK1, PGLS, PGM3, PHPT1, PKM, PLBD2, PLEC, PLIN3, PLOD1, PLOD2, PLS3, PLTP, PLXDC2, PNP, PODN, POSTN, PPIA, PPIB, PPP1R14B, PPT1, PRCP, PRDX1, PRDX2, PRDX3, PRDX4, PRDX5, PRDX6, PRKAR1A, PROCR, PROS1, PRSS23, PSAP, PSAT1, PSMA2, PSMA4, PSMA6, PSMB1, PSMB5, PSMD5, PSME1, PTGDS, PTGES3, PTGFRN, PTGR1, PTK7, PTPRK, PTX3, PXDN, PYGB, QSOX1, RACK1, RAN, RANBP1, RARRES2, RARS1, RBP4, RCN1, RCN3, RDX, RNASE4, RNASET2, RNH1, RPL10A, RPL12, RPL19, RPL7, RPLP1, RPLP2, RPS10, RPS13, RPS15A, RPS16, RPS18, RPS2, RPS20, RPS3, RPS3A, RPS5, RPS9, RPSA, RRBP1, S100A11, S100A13, S100A6, SDCBP, SDF4, SEC23A, SEC31A, SELENBP1, SEMA3C, SEMA5A, SEMA7A, SERBP1, SERPINA3, SERPINA5, SERPINB6, SERPINE1, SERPINE2, SERPINF1, SERPING1, SERPINH1, SERPINI1, SFRP1, SH3BGRL, SH3BGRL3, SIL1, SLC3A2, SLIT3, SMPD1, SMPDL3A, SND1, SOD1, SPARC, SPOCK1, SPTAN1, SPTBN1, SRGN, SRPX, SRPX2, ST3GAL1, STC1, STC2, STIP1, STMN1, SVEP1, TAGLN, TAGLN2, TALDO1, TARS1, TBCA, TCP1, TFG, TFPI, TFPI2, TFRC, TGFB1, TGFB2, TGFBI, TGM2, TGOLN2, THBS1, THBS2, THBS4, TIMP1, TIMP2, TKT, TLN1, TMSB4X, TNFAIP6, TP53I3, TPD52L2, TPI1, TPM1, TPM3, TPM4, TPP1, TPT1, TUBB3, TUBB6, TWF2, TWSG1, TXN, TXNDC17, TXNDC5, TXNL1, TXNRD1, UBA1, UBE2K, UBE2L3, UBE2N, UCHL1, UFC1, USP14, USP5, VASN, VAT1, VCAN, VCL, VCP, VIM, VWA1, WARS1, WDR1, YBX1, YWHAB, YWHAE, YWHAG, YWHAH, YWHAQ, YWHAZ, ZYX

Column: 41598_2018_19855_MOESM2_ESM.xlsx-Peptide-Gene_names; 41598_2018_19855_MOESM2_ESM.xlsx-MSMS-Gene_Names
Caption: Supplementary Dataset 1
Genes (630): ABHD14B, ABI3BP, ABRACL, ACO1, ACOT7, ACTB, ACTN1, ACTN4, ACTR1A, ACTR2, ACTR3, ADAM10, ADAM15, ADAM9, ADAMTS1, ADAMTS12, ADAMTS7, ADAR, AEBP1, AGRN, AHCY, AHNAK, AHSA1, AKR1A1, AKR1B1, AKR1C3, ALCAM, ALDH1A1, ALDOA, ANGPT1, ANGPTL4, ANPEP, ANXA1, ANXA2, ANXA5, ANXA6, AP1G1, AP2A1, AP2B1, APLP2, APOE, APP, ARCN1, ARHGAP1, ARHGDIA, ARL3, ARPC1A, ARPC1B, ARPC2, ARPC3, ARPC4, ARSA, ASAH1, ATP5F1A, ATP5F1B, ATP6AP1, ATP6AP2, ATRN, AXL, B2M, B4GALT1, B4GAT1, BANF1, BASP1, BGN, BMP1, BSG, BTD, C1QBP, C1R, C1S, C3, C4A, C7, CA12, CALD1, CALM1, CALR, CALU, CAND1, CANT1, CANX, CAP1, CAPN1, CAPN2, CAPNS1, CAPZA1, CAPZA2, CAPZB, CAST, CAVIN1, CBR1, CCDC80, CCN1, CCN2, CCT2, CCT3, CCT5, CCT6A, CCT7, CCT8, CD109, CD14, CD248, CD44, CD59, CD81, CDC37, CDH11, CDH2, CDH5, CDH6, CFB, CFH, CFL1, CFL2, CHID1, CHST14, CKAP4, CLEC11A, CLEC3B, CLIC1, CLIC4, CLN5, CLSTN1, CLSTN2, CLTC, CLU, CNBP, CNDP2, CNN3, COL12A1, COL14A1, COL18A1, COL1A1, COL1A2, COL3A1, COL4A1, COL4A2, COL5A1, COL5A2, COL6A1, COL6A2, COL6A3, COL8A1, COLGALT1, COPB2, COPG1, CORO1B, CORO1C, COTL1, COX6B1, CPA4, CPPED1, CPQ, CRIM1, CRIP2, CRTAP, CSF1, CSRP1, CST1, CST3, CSTB, CTBS, CTHRC1, CTPS1, CTSA, CTSB, CTSC, CTSD, CTSF, CTSL, CTSV, CTSZ, CTTN, CXCL12, DAG1, DBI, DCBLD2, DCN, DCTN2, DDT, DKK3, DLD, DNASE2, DPP3, DPYSL2, DPYSL3, DSTN, ECM1, EDF1, EDIL3, EEF1D, EEF1G, EEF2, EFEMP1, EFEMP2, EFNB1, EHD1, EIF2S3, EIF3A, EIF4A1, EIF4B, EIF4G1, EIF5A, EIF6, ELOC, EMILIN1, EML2, ENO1, ERO1A, ETF1, EXT1, EXT2, EXTL2, EZR, FABP5, FAM3C, FASN, FAT1, FBLN1, FBLN2, FBLN5, FBN1, FKBP10, FKBP1A, FKBP3, FLNA, FLNB, FLNC, FMOD, FN1, FNDC1, FSCN1, FST, FSTL1, FSTL3, FUCA1, G6PD, GAA, GALNT1, GALNT10, GALNT2, GALNT5, GANAB, GAPDH, GAS6, GBA1, GBE1, GDF15, GDI2, GGH, GLA, GLB1, GM2A, GMFB, GNB1, GNPTG, GNS, GOLM1, GPC1, GPI, GREM1, GRN, GSN, GSR, GSTO1, GSTP1, H4C1, HAPLN1, HARS1, HEBP2, HEXA, HEXB, HHIP, HMCN1, HMGA2, HNRNPA1, HNRNPA2B1, HNRNPK, HSP90AA1, HSP90AB1, HSP90B1, HSPA13, HSPA4, HSPA5, HSPA8, HSPA9, HSPB1, HSPD1, HSPE1, HSPG2, HTRA1, IDH1, IFI30, IGF2, IGFBP2, IGFBP3, IGFBP4, IGFBP6, IGFBP7, IMPA1, INHBA, IPO5, IPO7, IQGAP1, ISLR, ITGB1, ITGBL1, ITLN1, ITM2B, JAG1, JPT1, KCTD12, KIAA0319L, KPNB1, LAMA2, LAMA4, LAMA5, LAMB1, LAMB2, LAMC1, LAMP2, LASP1, LDHA, LDHB, LGALS1, LGALS3, LGALS3BP, LGMN, LIPA, LMAN2, LMNA, LOX, LOXL1, LOXL2, LOXL3, LRP1, LRRC59, LTA4H, LTBP1, LTBP2, LTBP3, LTBP4, LUM, MAN1B1, MAN2A1, MAN2B1, MAN2B2, MANBA, MAP1B, MAP4, MAPRE1, MARCKS, MDH1, MDH2, MEGF6, MFAP2, MFAP4, MFAP5, MFGE8, MGAT1, MGAT2, MIF, MINPP1, MMP14, MMP19, MMP2, MRC2, MSN, MYDGF, MYH9, MYL6, NAGA, NAGLU, NAP1L1, NBL1, NECTIN2, NEDD8, NEGR1, NEO1, NES, NEU1, NID1, NID2, NME1, NME2, NOTCH3, NPC2, NPEPPS, NPM1, NRP1, NRP2, NTM, NUCB1, NUCB2, NUCLEOLIN, NUDC, NUTF2, OLFML3, OTUB1, P3H1, P4HB, PA2G4, PAM, PAPPA, PARK7, PCDH10, PCMT1, PCOLCE, PDCD6IP, PDGFC, PDGFRL, PDIA3, PDIA4, PDIA6, PDLIM1, PDLIM5, PEA15, PEBP1, PEPD, PFKP, PFN1, PFN2, PGAM1, PGD, PGK1, PGLS, PGM3, PHPT1, PKM, PLBD2, PLEC, PLIN3, PLOD1, PLOD2, PLS3, PLTP, PLXDC2, PNP, PODN, POSTN, PPIA, PPIB, PPP1CA, PPP1R14B, PPT1, PRCP, PRDX1, PRDX2, PRDX3, PRDX4, PRDX5, PRDX6, PRKAR1A, PROCR, PROS1, PRSS23, PSAP, PSAT1, PSMA2, PSMA4, PSMA6, PSMA7, PSMB1, PSMB5, PSMD5, PSME1, PTGDS, PTGES3, PTGFRN, PTGR1, PTK7, PTPRK, PTX3, PXDN, PYGB, QSOX1, RAB11B, RACK1, RAN, RANBP1, RARRES2, RARS1, RBP4, RCN1, RCN3, RDX, RNASE4, RNASET2, RNH1, RPL10A, RPL12, RPL19, RPL7, RPLP0, RPLP1, RPLP2, RPS10, RPS13, RPS15A, RPS16, RPS18, RPS2, RPS20, RPS26, RPS27A, RPS3, RPS3A, RPS4X, RPS5, RPS9, RPSA, RRBP1, S100A11, S100A13, S100A6, SDCBP, SDF4, SEC23A, SEC31A, SELENBP1, SEMA3C, SEMA5A, SEMA7A, SERBP1, SERPINA3, SERPINA5, SERPINB6, SERPINE1, SERPINE2, SERPINF1, SERPING1, SERPINH1, SERPINI1, SET, SFRP1, SH3BGRL, SH3BGRL3, SIL1, SLC3A2, SLC7A5, SLIT3, SMPD1, SMPDL3A, SND1, SOD1, SPARC, SPOCK1, SPTAN1, SPTBN1, SRGN, SRPX, SRPX2, ST3GAL1, STC1, STC2, STIP1, STMN1, SVEP1, SYNCRIP, TAGLN, TAGLN2, TALDO1, TARS1, TBCA, TCP1, TFG, TFPI, TFPI2, TFRC, TGFB1, TGFB2, TGFBI, TGM2, TGOLN2, THBS1, THBS2, THBS4, TIMP1, TIMP2, TKT, TLN1, TMSB4X, TNFAIP6, TNPO1, TP53I3, TPD52L2, TPI1, TPM1, TPM3, TPM4, TPP1, TPT1, TUBB, TUBB3, TUBB4B, TUBB6, TWF2, TWSG1, TXN, TXNDC17, TXNDC5, TXNL1, TXNRD1, UBA1, UBE2K, UBE2L3, UBE2N, UCHL1, UFC1, USP14, USP5, VASN, VAT1, VCAN, VCL, VCP, VIM, VWA1, WARS1, WDR1, YBX1, YWHAB, YWHAE, YWHAG, YWHAH, YWHAQ, YWHAZ, ZYX

Column: 41598_2018_19855_MOESM3_ESM.xlsx-Dataset_Low_Medium-Unnamed_3
Caption: Supplementary Dataset 2
Genes (298): ABI3BP, ACTG1, ACTN4, ADAMTS12, AEBP1, AGRN, AIMP1, ALDOA, ANGPT1, ANGPTL4, ANXA1, ANXA2, ANXA3, ANXA5, ANXA6, APEX1, APP, ARF5, ARPC4, ATF6B, ATP1A3, ATP5F1A, ATP5F1B, BASP1, BGN, BMP1, C3, C7, CALM1, CALM2, CALM3, CALML5, CAMK2A, CCDC124, CCDC80, CCN1, CCN2, CCT8, CDV3, CFB, CFH, CKB, CLEC3B, CLSTN1, CLSTN2, CLTC, CLU, CNBP, COL12A1, COL14A1, COL16A1, COL18A1, COL1A1, COL1A2, COL3A1, COL4A1, COL4A2, COL5A1, COL5A2, COL5A3, COL6A1, COL6A2, COL6A3, COL8A1, CORO1C, CST3, CTHRC1, CTSB, CTSD, CTSV, CXCL1, CXCL12, DCD, DCN, DKK1, DKK3, DNM1L, DPYSL2, DSC1, DSP, DTD1, ECM1, EDF1, EDIL3, EDN1, EEF2, EFEMP1, EFEMP2, EIF5A, EMILIN1, ENO1, ETF1, EZR, FBLN5, FBN1, FKBP3, FLNA, FLNB, FLNC, FN1, FNDC1, FSCN1, FST, FSTL1, GAPDH, GASK1B, GDF15, GDI2, GLG1, GOT2, GRN, GSN, H1-2, H2AC14, H2BC13, H3-5, H4C1, H4C11, H4C12, H4C13, H4C14, H4C15, H4C16, H4C2, H4C3, H4C4, H4C5, H4C6, H4C8, H4C9, HAPLN1, HARS1, HHIP, HMGA1, HMGA2, HNRNPC, HNRNPK, HSP90AA1, HSP90AB1, HSP90B1, HSPA5, HSPA8, HSPD1, HSPE1, HSPG2, HTRA1, ICAM5, IGF2, IGFBP3, IGFBP4, IGFBP5, IGFBP7, ILF2, ILF3, IQGAP1, ITGBL1, ITLN1, KCTD12, LAMA2, LAMA4, LAMA5, LAMB1, LAMB2, LAMC1, LGALS1, LGALS3BP, LMNA, LOX, LOXL2, LTBP1, LTBP2, LTBP3, LUM, MANF, MAP1B, MAP4, MARCKS, MATN2, MBP, MDH1, MDH2, MEGF6, MFAP2, MFAP5, MGAT1, MMP14, MMP19, MMP2, MOGAT2, MSN, MYH9, MYL12A, MYL6, NACA, NEO1, NID1, NID2, NPM1, NRG1, NRP1, NSF, NUCB1, NUCLEOLIN, OLFML3, PA2G4, PAPPA, PCOLCE, PDGFRL, PDIA3, PDIA4, PKM, PLEC, PLOD1, PLP1, PODN, PPIB, PRDX1, PRSS23, PSAP, PTX3, PXDN, QSOX1, RACK1, RAN, RARRES2, RBMX, RDX, RNASE4, RPL10A, RPL18, RPL23A, RPL5, RPL7A, RPS10, RPS14, RPS19, RPS20, RPS21, RPS25, RPS28, RPS3, RPS3A, RPS5, RPSA, S100A16, S100A6, SEMA3F, SERF2, SERPINA3, SERPINA5, SERPINE1, SERPINE2, SERPINF1, SLC25A6, SLIT3, SLPI, SPARC, SPOCK1, SPTAN1, SPTBN1, SRPX, SSC5D, STC1, STC2, STXBP1, SVEP1, SYN1, SYNCRIP, SYT1, TFPI, TFPI2, TGFB2, TGFBI, THBS1, THBS2, THBS3, TIMP1, TIMP2, TKT, TLN1, TMA7, TPI1, TPM4, TUBA1A, TUBA1B, TUBB, TUBB2A, TUBB3, TXNDC5, VASN, VCAN, VIM, WDR1, YBX1, YWHAE, YWHAG, YWHAH, YWHAZ

Column: 41598_2018_19855_MOESM3_ESM.xlsx-Transcription_factor-Analysis_Transcription_factor
Caption: Supplementary Dataset 2
Genes (188): ALX1, ARID3A, ARNT, ASCL2, ATF1, ATF3, ATF4, ATF6, BACH1, BACH2, BARHL1, BARX1, BARX2, BSX, CDX2, CEBPD, CREB1, CRX, CTCF, CUX1, DBX1, DBX2, DLX2, DLX3, DLX5, DMBX1, E2F1, E4F1, EBF1, EGR1, EHF, ELF1, ELF2, ELF3, ELK1, EN1, EOMES, ESR1, ESR2, ESRRA, ESX1, ETS1, ETV7, FEV, FOS, FOSB, FOXA1, FOXC1, FOXD1, FOXD3, FOXJ2, FOXK1, FOXO1, GABPA, GATA1, GBX1, GBX2, GFI1, GLI1, GSC, GUCY2D, HENMT1, HERPUD1, HMX1, HNF1A, HNF4A, HOXA13, HOXA3, HOXA5, HOXA7, HOXA9, HOXB13, HOXB3, HOXB4, HOXB6, HOXB7, HOXB8, HOXB9, HOXC10, HOXC6, HOXC9, HOXD10, HOXD8, HSF1, INSM1, IRF1, ISL2, ISX, ITGAL, JDP2, JUN, JUNB, JUND, KLF7, LHX3, LHX4, LHX8, LMO2, MAF, MAFB, MAFK, MEF2A, MEIS2, MNX1, MSX1, MSX2, MYC, MYF5, NANOG, NFE2, NFIC, NFYA, NHLH1, NKX1-1, NKX2-1, NKX3-1, NKX6-1, NOBOX, NR1H3, NR1H4, NR4A2, NR5A1, NR5A2, NR6A1, NRF1, ONECUT1, OTX1, OTX2, PAX4, PAX5, PAX6, PAX7, PBX1, PDX1, PHOX2A, PITX1, PITX3, PKNOX1, PLAU, POU2F1, POU3F2, POU3F4, POU4F3, POU5F1, POU6F1, PPARA, PPARG, PRRX1, PRRX2, RAB40B, RARA, RBPJ, REST, RFX1, RORA, RREB1, RUNX1, RUNX2, RXRA, SF1, SMAD1, SOAT1, SOX1, SP1, SP4, SPDEF, SPI1, SRF, STAT1, TAL1, TBX5, TCF12, TCF3, TEAD1, TFAP2A, TFAP4, TGIF1, TLX2, TP53, VAX2, VSX2, YY1, ZBTB14, ZBTB18, ZEB1, ZIC1, ZNF143, ZNF513

Column: 41598_2018_19855_MOESM3_ESM.xlsx-Protein_Low_cation-Gene_names
Caption: Supplementary Dataset 2
Genes (224): ABI3BP, ACTG1, ACTN4, AEBP1, AGRN, AIMP1, ALDOA, ANGPTL4, ANXA1, ANXA3, ANXA5, ANXA6, APEX1, APP, ARPC4, ATF6B, ATP1A3, ATP5F1A, ATP5F1B, BASP1, BGN, BMP1, C3, C7, CALM1, CAMK2A, CCDC80, CCN1, CCN2, CCT8, CFB, CFH, CKB, CLEC3B, CLSTN1, CLSTN2, CLU, CNBP, COL12A1, COL14A1, COL16A1, COL18A1, COL1A1, COL1A2, COL3A1, COL4A1, COL4A2, COL5A1, COL5A2, COL6A1, COL6A2, COL6A3, COL8A1, CORO1C, CST3, CTHRC1, CTSB, CTSD, CTSV, CXCL1, DCD, DCN, DKK3, DPYSL2, DTD1, ECM1, EDF1, EDIL3, EDN1, EEF2, EFEMP1, EFEMP2, EMILIN1, ENO1, ETF1, EZR, FBLN5, FBN1, FKBP3, FLNA, FLNB, FLNC, FN1, FNDC1, FSCN1, FST, FSTL1, GAPDH, GASK1B, GLG1, GRN, GSN, H4C1, HARS1, HMGA2, HNRNPK, HSP90AA1, HSP90AB1, HSPA5, HSPA8, HSPG2, HTRA1, ICAM5, IGF2, IGFBP3, IGFBP4, IGFBP5, IGFBP7, ILF2, ILF3, ITGBL1, ITLN1, KCTD12, LAMA2, LAMA4, LAMB1, LAMC1, LGALS1, LGALS3BP, LMNA, LOX, LOXL2, LTBP1, LTBP2, LTBP3, LUM, MANF, MAP1B, MAP4, MARCKS, MBP, MDH2, MEGF6, MFAP2, MFAP5, MGAT1, MMP14, MMP19, MMP2, MOGAT2, MSN, MYH9, MYL6, NEO1, NID1, NID2, NPM1, NRP1, NUCB1, NUCLEOLIN, OLFML3, PA2G4, PAPPA, PCOLCE, PDGFRL, PDIA3, PDIA4, PKM, PLEC, PLOD1, PLP1, PPIB, PRDX1, PSAP, PTX3, PXDN, QSOX1, RACK1, RARRES2, RDX, RPL10A, RPL23A, RPL5, RPS14, RPS21, RPS25, RPS28, RPS3, RPS3A, RPS5, RPSA, S100A16, S100A6, SERF2, SERPINA3, SERPINA5, SERPINE1, SERPINE2, SERPINF1, SLIT3, SLPI, SPARC, SPOCK1, SPTAN1, SPTBN1, SRPX, SSC5D, STC1, STC2, STXBP1, SVEP1, SYN1, TFPI, TFPI2, TGFB2, TGFBI, THBS1, THBS2, THBS3, TIMP1, TIMP2, TKT, TLN1, TMA7, TPI1, TPM4, TUBB, TUBB2A, TXNDC5, VASN, VCAN, VIM, WDR1, YWHAZ

Column: 41598_2018_19855_MOESM3_ESM.xlsx-Protein_Medium_cation-Gene_names
Caption: Supplementary Dataset 2
Genes (142): ABI3BP, ADAMTS12, AEBP1, AGRN, ALDOA, ANGPT1, ANGPTL4, ATP1A3, ATP5F1A, ATP5F1B, C3, CALM1, CALML5, CCDC124, CCDC80, CCN1, CCN2, CDV3, CFH, CKB, CLSTN1, CLSTN2, COL14A1, COL1A1, COL1A2, COL3A1, COL4A1, COL4A2, COL5A1, COL5A2, COL5A3, COL6A1, COL6A2, COL6A3, COL8A1, CTHRC1, CXCL12, DCD, DKK1, DNM1L, DPYSL2, DSC1, DSP, EDIL3, EDN1, EFEMP1, EFEMP2, EMILIN1, ENO1, EZR, FBN1, FN1, FST, FSTL1, GAPDH, GDF15, GDI2, GOT2, H4C1, HAPLN1, HHIP, HMGA1, HMGA2, HSP90AA1, HSP90AB1, HSP90B1, HSPA8, HSPD1, HSPE1, HSPG2, HTRA1, IGF2, IGFBP3, IGFBP4, IGFBP5, IGFBP7, IQGAP1, LAMA2, LAMA4, LAMA5, LAMB1, LAMB2, LAMC1, LOX, LTBP1, LTBP2, MARCKS, MATN2, MBP, MDH1, MDH2, MSN, NACA, NID1, NID2, NRG1, NSF, OLFML3, PAPPA, PKM, PLOD1, PLP1, PODN, PRDX1, PRSS23, PTX3, PXDN, QSOX1, RAN, RARRES2, RDX, RNASE4, RPL18, RPL7A, RPS14, RPS19, RPS20, S100A16, SEMA3F, SERPINA5, SERPINE1, SERPINE2, SLIT3, SPARC, SPTBN1, SYN1, TFPI, TFPI2, TGFBI, THBS1, THBS2, TIMP1, TPM4, TUBB, TUBB2A, TUBB3, VCAN, VIM, YBX1, YWHAE, YWHAG, YWHAH

Column: 41598_2018_19855_MOESM3_ESM.xlsx-Peptide_Low_cation-Gene_names
Caption: Supplementary Dataset 2
Genes (231): ABI3BP, ACTG1, ACTN4, AEBP1, AGRN, AIMP1, ALDOA, ANGPTL4, ANXA1, ANXA2, ANXA3, ANXA5, ANXA6, APEX1, APP, ARPC4, ATF6B, ATP1A3, ATP5F1A, ATP5F1B, BASP1, BGN, BMP1, C3, C7, CALM1, CAMK2A, CCDC80, CCN1, CCN2, CCT8, CFB, CFH, CKB, CLEC3B, CLSTN1, CLSTN2, CLTC, CLU, CNBP, COL12A1, COL14A1, COL16A1, COL18A1, COL1A1, COL1A2, COL3A1, COL4A1, COL4A2, COL5A1, COL5A2, COL6A1, COL6A2, COL6A3, COL8A1, CORO1C, CST3, CTHRC1, CTSB, CTSD, CTSV, CXCL1, DCD, DCN, DKK3, DPYSL2, DTD1, ECM1, EDF1, EDIL3, EDN1, EEF2, EFEMP1, EFEMP2, EMILIN1, ENO1, ETF1, EZR, FBLN5, FBN1, FKBP3, FLNA, FLNB, FLNC, FN1, FNDC1, FSCN1, FST, FSTL1, GAPDH, GASK1B, GLG1, GRN, GSN, H4C1, HARS1, HMGA2, HNRNPC, HNRNPK, HSP90AA1, HSP90AB1, HSPA5, HSPA8, HSPG2, HTRA1, ICAM5, IGF2, IGFBP3, IGFBP4, IGFBP5, IGFBP7, ILF2, ILF3, ITGBL1, ITLN1, KCTD12, LAMA2, LAMA4, LAMB1, LAMC1, LGALS1, LGALS3BP, LMNA, LOX, LOXL2, LTBP1, LTBP2, LTBP3, LUM, MANF, MAP1B, MAP4, MARCKS, MBP, MDH2, MEGF6, MFAP2, MFAP5, MGAT1, MMP14, MMP19, MMP2, MOGAT2, MSN, MYH9, MYL6, NEO1, NID1, NID2, NPM1, NRP1, NUCB1, NUCLEOLIN, OLFML3, PA2G4, PAPPA, PCOLCE, PDGFRL, PDIA3, PDIA4, PKM, PLEC, PLOD1, PLP1, PPIB, PRDX1, PSAP, PTX3, PXDN, QSOX1, RACK1, RARRES2, RBMX, RDX, RPL10A, RPL23A, RPL5, RPS10, RPS14, RPS21, RPS25, RPS28, RPS3, RPS3A, RPS5, RPSA, S100A16, S100A6, SERF2, SERPINA3, SERPINA5, SERPINE1, SERPINE2, SERPINF1, SLC25A6, SLIT3, SLPI, SPARC, SPOCK1, SPTAN1, SPTBN1, SRPX, SSC5D, STC1, STC2, STXBP1, SVEP1, SYN1, SYNCRIP, TFPI, TFPI2, TGFB2, TGFBI, THBS1, THBS2, THBS3, TIMP1, TIMP2, TKT, TLN1, TMA7, TPI1, TPM4, TUBB, TUBB2A, TXNDC5, VASN, VCAN, VIM, WDR1, YWHAZ

Column: 41598_2018_19855_MOESM3_ESM.xlsx-Peptide_Medium_cation-Gene_names
Caption: Supplementary Dataset 2
Genes (147): ABI3BP, ADAMTS12, AEBP1, AGRN, ALDOA, ANGPT1, ANGPTL4, ANXA2, ATP1A3, ATP5F1A, ATP5F1B, C3, CALM1, CALML5, CCDC124, CCDC80, CCN1, CCN2, CDV3, CFH, CKB, CLSTN1, CLSTN2, COL14A1, COL1A1, COL1A2, COL3A1, COL4A1, COL4A2, COL5A1, COL5A2, COL5A3, COL6A1, COL6A2, COL6A3, COL8A1, CTHRC1, CXCL12, DCD, DKK1, DNM1L, DPYSL2, DSC1, DSP, EDIL3, EDN1, EFEMP1, EFEMP2, EIF5A, EMILIN1, ENO1, EZR, FBN1, FN1, FST, FSTL1, GAPDH, GDF15, GDI2, GOT2, H1-2, H4C1, HAPLN1, HHIP, HMGA1, HMGA2, HSP90AA1, HSP90AB1, HSP90B1, HSPA8, HSPD1, HSPE1, HSPG2, HTRA1, IGF2, IGFBP3, IGFBP4, IGFBP5, IGFBP7, IQGAP1, LAMA2, LAMA4, LAMA5, LAMB1, LAMB2, LAMC1, LOX, LTBP1, LTBP2, MARCKS, MATN2, MBP, MDH1, MDH2, MSN, NACA, NID1, NID2, NRG1, NSF, OLFML3, PAPPA, PKM, PLOD1, PLP1, PODN, PRDX1, PRSS23, PTX3, PXDN, QSOX1, RAN, RARRES2, RDX, RNASE4, RPL18, RPL7A, RPS14, RPS19, RPS20, S100A16, SEMA3F, SERPINA5, SERPINE1, SERPINE2, SLC25A6, SLIT3, SPARC, SPTBN1, SYN1, SYT1, TFPI, TFPI2, TGFBI, THBS1, THBS2, TIMP1, TPM4, TUBB, TUBB2A, TUBB3, VCAN, VIM, YBX1, YWHAE, YWHAG, YWHAH

Column: 41598_2018_19855_MOESM3_ESM.xlsx-MSMS_Low_cation-Gene_Names
Caption: Supplementary Dataset 2
Genes (373): A1BG, A2M, ABCF1, ABI3BP, ACADM, ACO2, ACP1, ACTB, ACTG1, ACTN4, ACTR3, ADAMTS12, AEBP1, AFP, AGRN, AHNAK, AHSG, AIDA, AIMP1, ALB, ALDOA, ALYREF, ANGPTL4, ANXA1, ANXA2, ANXA3, ANXA4, ANXA5, ANXA6, AP2A1, AP2M1, APEX1, APOB, APOH, APP, ARHGDIA, ARPC1B, ARPC4, ATF6B, ATP1A3, ATP5F1A, ATP5F1B, B2M, B4GALT5, BASP1, BGN, BMP1, C3, C7, CALM1, CALML5, CALU, CAMK2A, CCDC80, CCN1, CCN2, CCT2, CCT8, CD14, CDV3, CEP83, CFB, CFH, CFI, CHID1, CKB, CLEC3B, CLSTN1, CLSTN2, CLTC, CLU, CNBP, COL12A1, COL14A1, COL16A1, COL18A1, COL1A1, COL1A2, COL3A1, COL4A1, COL4A2, COL5A1, COL5A2, COL6A1, COL6A2, COL6A3, COL8A1, CORO1C, CPA4, CROCC, CSRP1, CST3, CTHRC1, CTSB, CTSD, CTSF, CTSV, CXCL1, CXCL12, CXCL8, CYCS, DAG1, DCD, DCN, DENR, DKK3, DNAH7, DNM1L, DPYSL2, DSTN, DTD1, DYNC1I2, ECM1, EDF1, EDIL3, EDN1, EEF1G, EEF2, EFEMP1, EFEMP2, EIF3J, EIF4H, EMILIN1, ENO1, ENO3, ETF1, EXT1, EZR, FAU, FBLN1, FBLN5, FBN1, FBN2, FKBP1A, FKBP3, FLNA, FLNB, FLNC, FN1, FNDC1, FSCN1, FST, FSTL1, GAPDH, GASK1B, GC, GDI2, GLG1, GNB1, GOT1, GOT2, GRN, GSN, H4C1, HAPLN1, HARS1, HBA1, HDGF, HECTD1, HGFAC, HMGA1, HMGA2, HNRNPA1, HNRNPC, HNRNPD, HNRNPK, HRNR, HSP90AA1, HSP90AB1, HSP90B1, HSPA5, HSPA8, HSPD1, HSPG2, HTRA1, ICAM5, IDUA, IGF2, IGFBP2, IGFBP3, IGFBP4, IGFBP5, IGFBP7, ILF2, ILF3, INHBA, ITGBL1, ITIH1, ITIH2, ITLN1, KCTD12, KDM6B, KRT1, KRT10, KRT14, KRT2, KRT5, KRT9, LAMA1, LAMA2, LAMA4, LAMA5, LAMB1, LAMB2, LAMC1, LASP1, LDHB, LGALS1, LGALS3BP, LMNA, LOX, LOXL1, LOXL2, LRP8, LRRCC1, LTBP1, LTBP2, LTBP3, LUM, MANF, MAP1B, MAP4, MAPDA, MARCKS, MARCKSL1, MATN3, MBP, MDH1, MDH2, MEGF6, MFAP2, MFAP5, MGAT1, MIA, MIF, MMP14, MMP19, MMP2, MOGAT2, MSH5, MSN, MTDH, MYH9, NAP1L1, NEO1, NID1, NID2, NPM1, NRP1, NUCB1, NUCLEOLIN, OAF, OLFML3, PA2G4, PAPPA, PAWR, PCOLCE, PDGFRL, PDIA3, PDIA4, PDLIM7, PDYN, PGAM1, PKM, PLEC, PLOD1, PLP1, PLTP, PODN, POSTN, PPIA, PPIB, PPP3R1, PRDX1, PRSS23, PSAP, PTGES3, PTX3, PXDN, QSOX1, RAB13, RACK1, RARRES2, RBMX, RDX, RPL10A, RPL12, RPL23A, RPL5, RPL7A, RPS10, RPS14, RPS16, RPS18, RPS20, RPS21, RPS25, RPS28, RPS3, RPS3A, RPS5, RPS6, RPS9, RPSA, RRBP1, S100A11, S100A13, S100A16, S100A6, SEMA5A, SERBP1, SERF2, SERPINA3, SERPINA5, SERPINE1, SERPINE2, SERPINF1, SHROOM3, SLC1A2, SLC25A6, SLC4A4, SLIT3, SLPI, SNED1, SNRPD2, SPARC, SPOCK1, SPTAN1, SPTBN1, SRPX, SSC5D, STC1, STC2, STXBP1, STXBP5, SVEP1, SYN1, SYN2, SYNCRIP, TAGLN2, TFPI, TFPI2, TGFB2, TGFBI, TGM2, THBS1, THBS2, THBS3, TIMP1, TIMP2, TKT, TLN1, TMA7, TMSB4X, TNPO1, TPI1, TPM4, TSPAN14, TUBB, TUBB2A, TXNDC5, USP14, UTS2, VASN, VAT1, VCAN, VIM, VTN, WARS1, WDR1, YBX1, YWHAE, YWHAZ
